Paper: PMC5130177 (part 3 of 3)
Source: Rummagene, which extracts columns of genes from supplementary tables. Genes are given as human symbols even where the study used another organism, and not in the table's order.

Column: pgen.1006449.s008.xlsx-cluster_7-S1_Table_RNA-seq_analysis_Cluster_7_-_Met_Increased_AMPK_Dependent; pgen.1006449.s008.xlsx-cluster_7-Unnamed_1
Genes (77): ADM ARHGAP20 ARL4C ARRDC3 ATF3 BHLHE40 C3orf52 CCL28 CCN1 CD274 CDKN1A CLDN4 CREBRF CSRNP1 CXCL8 DUSP10 EDN1 ENC1 F3 FAM110B FBXO32 FHIP1A FUT1 GADD45A GEM GNPDA1 H1-5 HLX IFIT2 IL12A IL23A JAG1 JUN KCNK1 KLF6 MAFB MAFF NFIL3 NFKBIA NFKBIZ NOCT NOS1AP NPPB NUAK2 PDE4B PDE4D PFKFB3 PIM1 PLD6 PLEKHO1 PLK2 PPARGC1A PPP1R15A PRR15 PTGER4 RASGEF1B RHOU RRAD RSAD2 RSRC2 RUNDC1 SLC20A1 SLC25A25 SLC2A1 SOCS2 SOCS3 SOWAHC SOX4 TCIM TENT5A THBS1 TMTC2 TNFAIP3 WEE1 ZBTB20 ZNF165 ZNF624

Column: pgen.1006449.s008.xlsx-cluster_8-S1_Table_RNA-seq_analysis_Cluster_8_-_Met_Increased_AMPK_Dependent
Genes (145): AFF4 AHR ANKRD1 ARHGAP42 ARHGAP5 ARID5B ARL5B ARSJ BACH1 BACH2 BIRC2 BIRC3 BTG2 C9orf72 CCSAP CDKN2AIP CDKN2B CEP85L CFAP97 CHD9 CPEB2 CPEB4 CREB5 CTDSPL2 DDX21 DUSP1 EEA1 EIF2AK3 ELF1 ESCO1 ETS1 EXOC8 F2RL1 FAT4 FBXL3 FEM1B FEM1C FGD6 FHIP2A FILIP1L FLRT3 FNIP1 FNIP2 FOXN2 FRMD4B FRMD6 FRS2 G2E3 GCNT2 GCNT3 GNA13 HBEGF HEG1 HIVEP2 HMGCR HMGXB4 INHBA IPMK ITGA2 JMJD1C KAT6B KDM7A KLF10 KLF7 KLHL9 LATS1 LEMD3 LHFPL2 LRRC58 LUZP1 MAP3K1 MAP3K2 MAPK6 MGA MIER3 MITF MTX3 NCEH1 NIPBL NRIP1 NUFIP2 OBI1 PEAK1 PFKFB2 PHC3 PIGA PLEKHF2 PNPLA8 PPP2R3A PSG4 RAB30 RASAL2 RASSF8 RBM24 RESF1 RICTOR RLF RLIM RND3 RNF19A RORA RSBN1 SERTAD2 SGMS2 SIRT1 SKIL SLC19A2 SNAI2 SPTY2D1 SRFBP1 STK17B SUCO TDG TGFA TGFB2 TIPARP TOPORS TRAF6 TRIB1 TRIM23 USP53 VCPIP1 YOD1 YTHDF3 ZBTB1 ZBTB10 ZBTB21 ZBTB38 ZBTB41 ZBTB43 ZFX ZFY ZNF100 ZNF217 ZNF281 ZNF292 ZNF407 ZNF507 ZNF627 ZNF644 ZNF654 ZNF678 ZNF680 ZNF791 ZNF800

Column: pgen.1006449.s008.xlsx-cluster_8-Unnamed_1
Genes (148): AFF4 AHR ANKRD1 ARHGAP42 ARHGAP5 ARID5B ARL5B ARSJ BACH1 BACH2 BIRC2 BIRC3 BTG2 C9orf72 CCSAP CDKN2AIP CDKN2B CEP85L CFAP97 CHD9 CPEB2 CPEB4 CREB5 CTDSPL2 DCP1A DDX21 DUSP1 EEA1 EIF2AK3 ELF1 ESCO1 ETS1 EXOC8 F2RL1 FAT4 FBXL3 FEM1B FEM1C FGD6 FHIP2A FILIP1L FLRT3 FNIP1 FNIP2 FOXN2 FRMD4B FRMD6 FRS2 G2E3 GCNT2 GCNT3 GNA13 HBEGF HEG1 HIVEP2 HMGCR HMGXB4 INHBA IPMK ITGA2 JMJD1C KAT6B KDM7A KLF10 KLF7 KLHL9 LATS1 LCOR LEMD3 LHFPL2 LRRC58 LUZP1 MAP3K1 MAP3K2 MAPK6 MGA MIER3 MITF MTX3 NCEH1 NIPBL NRIP1 NUFIP2 OBI1 PEAK1 PFKFB2 PHC3 PIGA PLEKHF2 PNPLA8 PPP2R3A PSG4 RAB30 RASAL2 RASSF8 RBM24 RESF1 RICTOR RLF RLIM RND3 RNF19A RORA RSBN1 SERTAD2 SGMS2 SIRT1 SKIL SLC19A2 SNAI2 SPTY2D1 SRFBP1 STK17B SUCO TDG TGFA TGFB2 TIPARP TOPORS TRAF6 TRIB1 TRIM23 TXNIP USP53 VCPIP1 YOD1 YTHDF3 ZBTB1 ZBTB10 ZBTB21 ZBTB38 ZBTB41 ZBTB43 ZFX ZFY ZNF100 ZNF217 ZNF281 ZNF292 ZNF407 ZNF507 ZNF627 ZNF644 ZNF654 ZNF678 ZNF680 ZNF791 ZNF800

Column: pgen.1006449.s008.xlsx-cluster_9-S1_Table_RNA-seq_analysis_Cluster_9_-_Met_Decreased_AMPK_Independent
Genes (18): CCL2 EIF5 F2RL2 FAM217B HSPA8 ITGB6 KBTBD6 LIG4 NEU3 PCDH9 POLH SESN3 SLC7A11 TFRC TNFRSF10D TNPO1 ZFP30 ZNF260

Column: pgen.1006449.s008.xlsx-cluster_9-Unnamed_1
Genes (19): CCL2 EIF5 F2RL2 FAM217B HSPA8 ITGB6 KBTBD6 LIG4 NEU3 PCDH9 PIGW POLH SESN3 SLC7A11 TFRC TNFRSF10D TNPO1 ZFP30 ZNF260

Column: pgen.1006449.s008.xlsx-cluster_10-S1_Table_RNA-seq_analysis_Cluster_10_-_Met_Increased_AMPK_Independent
Genes (36): ABCG5 ADAMTS10 ADH1C AGFG2 ANG ANGPTL8 APOA2 APOA5 C1R CBLC CCDC17 CDK10 HYI IGF2 JUND LRG1 MT1A MT1E MT1F MT1G MT1M MT1X MT2A PCK1 PER1 PLEKHH3 PLEKHN1 PPDPF RFX1 SAA1 SAA2 SDS SHFL SLC22A7 SLC25A29 TBC1D2

Column: pgen.1006449.s008.xlsx-cluster_10-Unnamed_1
Genes (46): ABCG5 ADAMTS10 ADH1C AGFG2 ANG ANGPTL8 APOA2 APOA5 C1R CBLC CCDC17 CDK10 HYI IGF2 JUND LRG1 MT-ATP6 MT-ATP8 MT-CO1 MT-CO3 MT-CYB MT-ND1 MT-ND2 MT-ND4 MT-ND4L MT-ND5 MT1A MT1E MT1F MT1G MT1M MT1X MT2A PCK1 PER1 PLEKHH3 PLEKHN1 PPDPF RFX1 SAA1 SAA2 SDS SHFL SLC22A7 SLC25A29 TBC1D2

Column: pgen.1006449.s019.docx-0-Target
Caption: RT-PCR to amplify the genes of interest and HPRT (internal standard) are shown in **S12 Table**  Primers used for qPCR.(DOCX)  Click here for additional data file
Genes (16): BIRC3 CEBPA CEBPB CRTC2 FBP1 G6PC1 HPRT1 JUN MDM2 MYC NR0B2 PCK1 PFKFB2 PPP1R15A SERPINE1 SIRT1

Column: pgen.1006449.s017.xls-EIF2_Signaling_Supplement_Fig_5-Unnamed_2
Caption: the top “EIF2 signaling” canonical pathway that is involved in protein translation (S6 Fig; **S10 Table**)  Ingenuity pathway analysis of genes found near ATF3-H3K27ac ChIP-seq peaks.Canonical Pathways from the Ingenuity pathway analysis of the genes nearest the enriched ChIP-seq peaks for ATF3-H3K27ac. Molecules from the top canonical pathway "EIF2 signaling" added to ATF3, Upstream Regulators (HNF4A, MYCN, CLOCK, TP53 and MYC), Metformin, and Gluconeogenesis (shown in S6 Fig).(XLS)  Click here for additional data file
Genes (46): AGO1 AKT2 ATF3 ATM CLOCK EIF2AK3 EIF2B3 EIF2B4 EIF2S1 EIF2S2 EIF3G EIF3J EIF4E FAU GRB2 MAP2K1 MAP2K2 NRAS PIK3CB PPP1CA RPL13 RPL13A RPL14 RPL18A RPL19 RPL22 RPL24 RPL26 RPL26L1 RPL27 RPL3L RPL5 RPL6 RPL7L1 RPLP2 RPS13 RPS16 RPS2 RPS20 RPS26 RPS29 RPS3A RPS5 RPS8 RRAS UBA52

Column: pgen.1006449.s009.xlsx-AMPK-Dep_Upstream_Regulators-S2_Table_Ingenuity_Pathway_Analysis_IPA_of_RNA-seq_data
Caption: upstream regulators enriched for DE genes, further implicating additional molecular pathways to metformin response (**S2 Table**)  Ingenuity pathway analysis for the AMPK-dependent and AMPK-independent genes.Upstream regulator analysis and their target molecules, the DE genes found by RNA-seq. Mechanistic networks for upstream regulators include many DE genes, which further implicate additional molecular pathways related to metformin response. Canonical pathway analysis of AMPK-dependent and AMPK-independent genes show enrichment for “AMPK Signaling” and “Acute Phase Response Signaling”, respectively. Exp Log Ratio showed the log2FoldChange for the genes found by RNA-seq.(XLSX)  Click here for additional data file
Genes (1124): A2M AATF ABCA1 ABCC2 ABCC8 ABCC9 ABL1 ACKR1 ACOX1 ACTL6A ACVR1C ACVR2B ACVRL1 ADAM17 ADIPOQ ADORA2B ADRB3 AGER AGO2 AGT AGTR1 AHR AIMP1 AKIRIN2 AKT1 ALDH1A2 ALDH1L1 ALKBH5 AMH AMOT ANGPT2 ANTXR1 ANXA2 ANXA5 APC APOE APP AR ARHGAP21 ARNT ARRB1 ARRB2 ATF1 ATF2 ATF3 ATF4 ATG12 ATG7 ATM ATP1A1 ATP7B BAG1 BAG3 BAG6 BANP BARX2 BCAS2 BCL10 BCL2 BCL2L1 BCL2L12 BCL6 BDKRB1 BDKRB2 BDNF BGN BIRC2 BIRC3 BLVRA BMI1 BMP4 BMP6 BMP7 BMX BPI BRAF BRCA1 BRCA2 BRD2 BRD4 BRD7 BRIP1 BSG BTG1 BTG2 BTNL2 BTRC C5 C5AR1 C7 C9 CALCA CAMP CASP8AP2 CAT CAV1 CAV2 CAVIN1 CBFB CBX3 CBX7 CCDC22 CCL11 CCL15 CCL2 CCL5 CCN1 CCN2 CCN5 CCN6 CCND1 CCNI CCNT1 CD22 CD24 CD28 CD38 CD3E CD40 CD40LG CD44 CDC14A CDC42 CDC45 CDCA2 CDH1 CDH2 CDK1 CDK4 CDK8 CDK9 CDKL2 CDKN1A CDKN2A CDT1 CDX2 CEBPA CEBPB CETP CFL1 CFTR CHEK1 CHEK2 CHI3L1 CHRM3 CHRNA5 CHUK CIP2A CITED2 CITED4 CKAP4 CLDN6 CLDN9 CLK1 CLK4 CLOCK CLU COL18A1 COL1A1 COL4A2 COP1 COPS5 CREB1 CREBBP CREM CRHR1 CRK CSF1 CSF2 CSF2RA CSF2RB CSF3 CSHL1 CSNK2A1 CST5 CTBP1 CTNNB1 CTNNBIP1 CUX1 CXCL12 CXCL8 CXCR4 CXXC1 CYP1B1 CYP2J2 CYP51A1 DACH1 DCAF1 DCLK1 DCN DDB2 DDIT3 DDX17 DDX5 DEK DEPDC1 DGKE DGKH DHX8 DIABLO DICER1 DLC1 DMD DMTF1 DNASE1L3 DOCK8 DPH5 DRD5 DROSHA DUSP1 DUSP14 DUSP4 DYNLL1 DYNLRB1 DYSF E2F1 E2F3 E2F4 E2F5 EBF1 EBF4 ECSIT EDN1 EED EGF EGFR EGLN1 EGLN3 EGR1 EGR3 EHMT2 EID2 EIF2AK2 EIF2AK3 EIF2AK4 EIF3I EIF4E EIF4EBP1 EIF4G2 EIF5A EIF5A2 ELF4 ELK1 ELL ELOA ELOVL5 ENG ENTPD1 EOMES EP300 EPAS1 EPHX2 EPO EPOR ERBB2 ERBB3 ERBB4 ERBIN ERC1 EREG ERF ERG ERN1 ERP29 ESR1 ESR2 ESRRG ETS1 ETV5 EZH2 F10 F2 F2R F2RL1 F3 F7 FABP5 FADD FANCD2 FANCE FANCF FANCG FANCL FANK1 FAS FASLG FBN1 FBXL17 FBXW7 FCGR2A FCN1 FERD3L FGF1 FGF2 FGF21 FGF4 FGF8 FGFR2 FGFR4 FHIT FHL2 FKBPL FLCN FLII FLT1 FLT3 FN1 FOS FOSL1 FOXA1 FOXC1 FOXG1 FOXK2 FOXL2 FOXO1 FOXO3 FOXO4 FOXP3 FPR2 FRMD6 FSHB FSTL3 FXYD1 FYN GAB2 GADD45A GAPDH GAST GCG GDF10 GDF15 GFI1 GGCX GH1 GHR GJA1 GJB2 GJB6 GLI1 GLIPR1 GLRX GMNN GNA12 GNA15 GNB1 GNB2 GNE GNL2 GNL3 GNRH1 GPC1 GPS2 GPSM1 GPX1 GRHL2 GSK3A GSK3B GTF2I H1-6 H2AX HABP2 HBB HDAC1 HDAC2 HDAC3 HDAC5 HDAC7 HEXIM1 HGF HIC1 HIF1A HIF3A HIPK1 HLX HMGA1 HMGB1 HMOX1 HNF1A HNF1B HNF4A HNRNPA2B1 HOXA5 HOXA9 HOXD10 HPSE HRAS HS6ST1 HSD11B1 HSF1 HSP90AB1 HSPA9 HSPB2 HSPB3 HSPB6 HSPB8 HSPD1 HSPG2 HSPH1 HTT HUNK HUWE1 HYAL1 ID1 ID2 ID3 IDH1 IER3 IFI16 IFI6 IFNA2 IFNA4 IFNAR1 IFNB1 IFNE IFNG IFNL1 IFNLR1 IGF1 IGF2 IGF2R IGFBP5 IKBKB IKBKE IL10 IL10RB IL12A IL12B IL13 IL15 IL17A IL17F IL18 IL1A IL1B IL1RN IL2 IL20RA IL21 IL24 IL25 IL2RB IL2RG IL3 IL31RA IL32 IL33R IL36A IL36G IL4 IL5 IL6 IL6R IL7 ING1 ING3 ING4 INHA INHBA INS INSIG1 INSIG2 INSR IPMK IRAK3 IRAK4 IRF1 IRF2BP1 IRF3 IRF4 IRF5 IRF7 IRF8 IRF9 IRS1 IRS2 ITCH ITGB1 ITK JADE1 JAG1 JAK1 JAK2 JUN JUNB KCNK2 KDM3A KDM5B KDR KIT KITLG KLF10 KLF17 KLF2 KLF3 KLF4 KLF5 KLF6 KLK4 KLKB1 KRAS KSR2 LAMC1 LAMTOR5 LBX1 LCAT LCN2 LEP LEPR LETMD1 LIF LIMS1 LIPE LIPG LMNA LMNB1 LNX2 LPA LPL LRAT LRPAP1 LSP1 LTBP1 LTBP4 LTF LY6E LYN M6PR MACROH2A1 MAFG MAGED1 MAP2K1 MAP2K2 MAP2K4 MAP2K6 MAP2K7 MAP3K1 MAP3K11 MAP3K14 MAP3K3 MAP3K5 MAP3K7 MAP3K8 MAP4 MAPK1 MAPK10 MAPK11 MAPK12 MAPK13 MAPK14 MAPK3 MAPK7 MAPK8 MAPK9 MAPKAP1 MAPKAPK2 MAPKAPK5 MARK2 MAT2A MATK MAX MAZ MBD3 MDM2 MDM4 MED1 MED21 MED7 MEF2A MEF2D MEFV MELK MEMO1 MEOX2 MET MIF MITF MKNK1 MLLT3 MMP2 MMP8 MMP9 MN1 MNT MPZ MS4A1 MST1R MSTN MT-ND2 MTA2 MTBP MTF2 MTM1 MTOR MTPN MTTP MVP MXD1 MYADM MYC MYCN MYD88 MYLIP MYOC MYOD1 NACC2 NAMPT NCAM1 NCF1 NCK2 NCOA1 NCOA3 NDRG1 NEDD9 NEK7 NELFB NET1 NEUROG1 NF1 NF2 NFATC2 NFE2L2 NFKB1 NFKB2 NFKBIA NFKBIB NFKBIE NFYA NFYB NKX2-3 NKX3-1 NLRP12 NLRP2 NLRP3 NME1 NOD2 NOG NOL3 NOS2 NOTCH1 NOX4 NPAT NPC1 NPC1L1 NPHS2 NPPA NPPB NPSR1 NQO1 NR1I2 NR1I3 NR3C1 NR3C2 NR4A1 NRAS NRG1 NRG2 NSD2 NSMCE3 NUCLEOLIN NUMB NUMBL NUPR1 NXF3 OCRL OGA ONECUT1 OSM OTUD7B P2RY2 P4HA1 P4HB PADI2 PADI4 PAF1 PAGR1 PARK7 PARP1 PARP14 PAX3 PCBP4 PCGF2 PCGF5 PCLAF PCM1 PDE3A PDE3B PDE4D PDLIM2 PDPK1 PDX1 PF4 PFKP PGF PGR PHLDA1 PHLPP1 PI4K2A PIAS1 PIAS2 PIK3CA PIK3R1 PIM1 PIN1 PINK1 PKD1 PLA2G2A PLAU PLCG1 PLG PLIN5 PLK3 PLP2 PLSCR1 PML PMM2 PNN PNPT1 POLR2A POMC POR POU2F1 POU5F1 PPARA PPARG PPARGC1A PPID PPME1 PPP1R1B PPP1R3A PPP2R5C PPP3CA PPP3CC PPP5C PPRC1 PRCC PRDM16 PRDM2 PRDX2 PRDX4 PRG3 PRKAA1 PRKAA2 PRKACB PRKAG3 PRKCA PRKCB PRKCD PRKCE PRKCI PRKCZ PRKD2 PRKDC PRL PRMT6 PRNP PROC PROCR PROK1 PRPF31 PRPF8 PRR13 PRSS8 PRTN3 PSAP PSMD10 PSMD9 PTAFR PTEN PTGER4 PTGES3 PTGS2 PTH PTK2 PTPA PTPN1 PTPN11 PTPN6 PTPRE PTPRJ PTPRM PTTG1 PTX3 PURA PYHIN1 RAB1B RAB27A RABL6 RAC1 RACK1 RAD9A RAE1 RAF1 RARA RARB RASSF1 RASSF6 RASSF8 RB1 RB1CC1 RBCK1 RBL1 RBL2 RBM15 RBM3 RBM5 RBMS1 RBPJ RDH11 REL RELA RELB RET RETN RETNLB RFFL RGS1 RHEB RHOA RHOBTB2 RHOC RHOJ RIC8A RIGI RIPK1 RIPK2 RLIM RND2 RNF111 RNF126 RNF187 RNF34 RNF7 ROCK1 ROCK2 ROR1 RORA RORC RPL21 RPL22 RPS20 RPS3 RPS6KA4 RPS6KA5 RPS6KB1 RRM2 RRM2B RRP1B RSU1 RTKN RUNX1 RUNX3 RUVBL1 RYR2 S100A4 S100A6 S100A8 S100A9 S100B S1PR2 S1PR3 SAMSN1 SASH1 SAT1 SATB1 SAV1 SBDS SCAP SCARB1 SCD SCGB3A2 SCP2 SDCBP SDHA SELP SELPLG SENP5 SENP6 SENP7 SEPTIN9 SERPINA3 SERPINA4 SERPINB7 SERPINF1 SETDB1 SF3B1 SFTPA1 SH3GLB1 SH3KBP1 SHC1 SHH SIAH1 SIAH2 SIN3B SIRT1 SIRT6 SKI SKIL SLC13A1 SLC25A4 SLC29A1 SLC3A2 SLC52A1 SLC9A1 SLPI SMAD1 SMAD2 SMAD3 SMAD4 SMAD7 SMARCA1 SMARCA4 SMARCB1 SMURF2 SNAI1 SNED1 SNW1 SOAT1 SOCS1 SOCS3 SOCS6 SOD1 SOX1 SOX11 SOX2 SOX3 SP1 SP100 SP2 SP3 SPARC SPDEF SPHK1 SPHK2 SPP1 SPRY2 SPTLC2 SQSTM1 SRC SREBF1 SREBF2 SRF SRRM1 SRSF9 ST8SIA1 STAT1 STAT2 STAT3 STAT4 STAT5A STAT5B STAT6 STC1 STK11 STRAP STX2 STXBP4 SUB1 SULT2B1 SUMO2 SUMO3 SUZ12 SYK SYMPK SYVN1 TAB1 TAC1 TAF4 TAF4B TAF6 TANK TBK1 TBP TBX18 TBXT TCF3 TCF4 TCF7L1 TCF7L2 TCL1A TEAD4 TERT TET2 TF TFAP2C TFAP4 TFF3 TFPI TFRC TGFA TGFB1 TGFB1I1 TGFB2 TGFB3 TGFBR1 TGFBR2 TGM2 THBS4 THRAP3 TICAM1 TLE1 TLR3 TLR4 TLR5 TLR7 TLR9 TMBIM6 TMSB4X TNC TNF TNFAIP3 TNFRSF12A TNFRSF13B TNFRSF18 TNFRSF1A TNFRSF1B TNFRSF8 TNFSF10 TNFSF11 TNFSF12 TNFSF13B TNFSF14 TNIP2 TNKS TNPO2 TNRC6A TOP1 TOPBP1 TOPORS TP53 TP53BP2 TP53INP1 TP63 TP73 TRADD TRAF2 TRAF3 TRAF6 TRAF7 TREM1 TRHR TRIM17 TRIM24 TRIM29 TRIM38 TRPC1 TRPM2 TRPV4 TRRAP TSC1 TSC2 TSC22D1 TSC22D3 TSG101 TWIST1 TWIST2 TXN TYK2 TYMP TYMS UBA1 UBE2E1 UBE3A UBL5 UBR5 UCP1 USF1 USP19 USP2 USP36 USP39 USP7 USP8 VANGL2 VAV3 VCAN VEGFA VGLL3 VHL VIP VKORC1 VLDLR VTN WBP1 WFDC1 WNK1 WNT16 WNT3A WRN WT1 WWTR1 XBP1 XDH YAP1 YBX3 YES1 YY1 ZBTB10 ZBTB14 ZBTB17 ZBTB20 ZBTB33 ZBTB5 ZBTB7C ZBTB8A ZFP36 ZFYVE16 ZFYVE9 ZMIZ1 ZMIZ2 ZNF100 ZNF217 ZNF254 ZNF300 ZNF385B ZNF429 ZNF43 ZNF431 ZNF451 ZNF528 ZNF580 ZNF652 ZNF665 ZNF708 ZNF85

Column: pgen.1006449.s009.xlsx-AMPK-Indep_Upstream_Regulators-S2_Table_Ingenuity_Pathway_Analysis_IPA_of_RNA-seq_data
Genes (516): A2M ABCB11 ABCB4 ABCC1 ABCC8 ACE2 ACOX1 ACTA2 ACTG1 ACTL6A ACVR1B ACVRL1 AFP AHR AKT1 ALB ALDH1A1 ANPEP ANXA2 APAF1 APC APEX1 APP AR ARHGAP21 ASF1B ATF2 ATF3 ATF4 ATF5 ATF6 ATF6B ATG16L1 ATM ATP2A1 ATP2B2 ATXN1 AZGP1 BAHD1 BCL3 BMAL1 BMP6 BMP7 BPIFA1 BRD2 BSG C5 C5AR2 CARD9 CARM1 CASP1 CCDC8 CCR2 CD36 CD38 CD40 CD40LG CDC73 CDK9 CDKN1A CDKN1B CDKN2A CEACAM1 CEBPA CEBPB CEBPD CEBPG CFB CFTR CHI3L1 CLDN7 CLOCK CMTM8 CNGA3 CNGB3 COCH COL10A1 COMMD1 CPT1C CREB1 CREB3L2 CREB3L4 CRTC1 CRY1 CRY2 CSF2 CSF3 CTBP1 CTF1 CTH CTNNB1 CUX1 CUZD1 CXCL12 CYB5R4 CYP27A1 CYP4F2 CYP7A1 CYP8B1 CYTH2 DAP3 DBP DDB1 DIAPH3 DIRAS3 DPP3 DST E2F1 E2F3 EDEM1 EDN1 EFEMP1 EGF EGFR EGR1 EHF EIF2AK2 EIF2AK3 EIF2AK4 EIF4E ELANE EP300 EPAS1 EPO ERBB2 ERBB3 ERN1 ERN2 ERO1A ESR1 ESRRA EZH2 F11R F2 F3 FAS FBLN5 FBXO32 FDCSP FDFT1 FECH FGF1 FGF19 FGF2 FGF3 FGF6 FGFR2 FH FLOT2 FMO3 FN1 FOS FOXA1 FOXA2 FOXA3 FOXF2 FOXG1 FOXJ2 FOXL2 FOXM1 FOXO1 FOXO3 FST GCG GCK GDF11 GDF2 GFUS GH1 GLIPR2 GNA13 GNA15 GNE GPC1 GPD1 GPS2 GSK3B H6PD HERPUD1 HFE HGF HGS HIF1A HMGN1 HMOX1 HNF1A HNF1B HNF4A HNRNPA2B1 HNRNPAB HOMER3 HOXA10 HOXB13 HRAS HSF1 HSPA5 HTT ID4 IFNA2 IFNG IGF1 IGF1R IGF2 IKBKB IKBKG IKZF1 IL11 IL13 IL15 IL17A IL17F IL17RA IL1A IL1B IL1R1 IL1RN IL2 IL22 IL27 IL5 IL6 IL6R IL6ST INHBA INPP5K INS IPCEF1 IQCB1 IQSEC1 IRAK3 IRS1 ITGA9 ITGB2 JUN JUND KCNJ11 KDELR1 KDM5B KIF26B KITLG KLB KLF4 KLF5 KLK5 KMT2D KPNB1 KRAS KRT1 LAMC1 LEP LEPR LGALS1 LGR5 LIF LIMA1 LIPE LONP1 LOXL3 LRP1 LSM10 MALSU1 MAN2C1 MAP2K1 MAP3K8 MAPK14 MAPK7 MAPK8 MAPKAPK3 MAT1A MAX MBNL2 MET MGAT3 MIF MKI67 MLX MMP3 MMP9 MNT MPZ MRPL12 MRPL14 MSTN MTF1 MTOR MUC1 MXD3 MXD4 MXI1 MYB MYC MYCN MYL11 NAP1L1 NCEH1 NCK1 NCOA1 NCOA2 NCOA6 NEDD9 NELFB NF1 NF2 NFE2L2 NFE2L3 NFIL3 NFKB1 NFKBIA NKX2-3 NLRC4 NLRP12 NLRP3 NPAS2 NPC1 NR0B2 NR1D1 NR1D2 NR1H2 NR1H3 NR1H4 NR1I2 NR1I3 NR2F1 NR3C1 NR5A2 NREP NRG1 NRG2 NUPR1 OGG1 ONECUT1 OPN4 ORMDL3 OSM OSMR PA2G4 PAK1 PAPOLA PAX3 PCK1 PDX1 PER1 PER2 PEX5L PGR PHLPP1 PI3 PIAS3 PIAS4 PIK3C2A PIM1 PKD1 PLAGL2 PLAU PLAUR PLIN5 PLP1 PLXND1 PNPLA2 PNPLA8 PON2 POR POU2F1 PPARA PPARD PPARG PPARGC1A PPARGC1B PPBP PPP1R15A PPRC1 PRDM1 PRDM5 PRKAA1 PRKAA2 PRKACA PRKAG3 PRKCE PRKDC PRL PRNP PROC PSEN1 PTEN RAC1 RAF1 RARA RASSF5 RBL2 RBP2 REL RELA REN RET REV1 RGCC RGMB RGS16 RGS9BP RHOA RIMS1 RIPK2 RLN2 RORA RORC RPTOR RRAS2 RTN4 RXFP1 RXRA S100A6 S100A8 S100A9 SAP18 SATB1 SBDS SCD SELENOS SERPINA1 SIAH2 SIRPA SIRT1 SKI SLC10A2 SLC13A1 SLC25A13 SLC25A5 SLC37A4 SLC39A13 SLC51A SLC51B SLCO1B3 SLCO1C1 SLK SMAD1 SMAD3 SMAD4 SMAD5 SMARCA4 SMARCB1 SMPD1 SNAI3 SOAT1 SOCS6 SOX2 SP1 SP3 SP4 SPARC SPI1 SQSTM1 SREBF1 SRI SRSF1 SSRP1 STAT3 STAT5A STAT5B STK11 STK17A SUPT16H TBX2 TBX5 TCF12 TCF3 TCHP TFAP2A TFAP2D TG TGFA TGFB1 TGFBI TGFBR2 TGM2 THRB TIMELESS TLR2 TLR4 TLR5 TLR7 TMBIM6 TNF TNFRSF1A TNFRSF1B TOP1 TP53 TP73 TPM3 TRAF6 TREM1 TRIB3 TRIM72 TSC2 TXNIP UACA UBA2 UCP1 UGCG UGT2B4 USE1 USF2 VCAN VCP VDR VHL WDR1 WFS1 WT1 WWOX XBP1 XRCC6 YY1 YY1AP1 ZFYVE9 ZNF503 ZNF613

Column: pgen.1006449.s009.xlsx-AMPK-Dep_AMPK_Signaling_CanPath-Unnamed_2
Genes (38): ACACB ATF4 CDKN1A CREB1 CREB5 CREBBP DUSP1 DUSP10 DUSP16 EEF2K FOXO1 FOXO3 HMGCR INPP5K IRS1 IRS2 NFE2L2 PAWR PBRM1 PFKFB2 PFKFB3 PPARGC1A PPM1A PPP1CB PPP1R10 PPP1R12A PPP2R2A PPP2R3A PPP3CC PRKAA1 PTPN2 RNGTT SIRT1 SLC2A1 SOCS3 SP1 SRC WBP11

Column: pgen.1006449.s009.xlsx-AMPK-Indep_Acute_Phase_Resp_Sig-S2_Table_Ingenuity_Pathway_Analysis_IPA_of_RNA-seq_data
Genes (80): A2M AGT AHSG AKT1 AMBP APCS APOA2 APOH C1R C2 C3 C4A C4BPA C5 C9 CEBPB CFB CISH CP CRP ECSIT F2 F8 FGA FGB FGG FN1 GRB2 HAMP HNRNPK HP HPX HRG IL18 IL1B IL1R1 IL1RAP IL1RN IL6 IL6R IRAK1 ITIH2 ITIH3 ITIH4 JAK2 JUN KLKB1 LBP MAP3K1 MAP3K5 MBL2 MYD88 NOLC1 NR3C1 ORM1 ORM2 OSM OSMR PDK1 PLG PTPN11 RAF1 SAA1 SAA2 SERPINA1 SERPINA3 SERPIND1 SERPINE1 SERPING1 SHC1 SOCS3 SOD2 STAT3 TAB1 TF TRADD TRAF2 TRAF6 TTR XYLT2

Column: pgen.1006449.s009.xlsx-AMPK-Indep_Acute_Phase_Resp_Sig-Unnamed_2
Genes (29): A2M AGT ALB APOA2 APOH C1R C4BPA C9 CEBPB CP CRP F2 FGA FGB FGG HP HPX IL18 IL1RN LBP MYD88 ORM1 ORM2 PLG SAA1 SAA2 SERPINA1 TF TTR
